Paper: PMC9473715
Gene lists read by software from the paper's tables and supplementary files (Rummagene). Names were converted to human gene symbols, whatever the organism studied; row order is not kept.

Column: pas-46-1397-s002.xlsx-Supplementary_Table_S1-Supplementary_Table_S1_Genes_included_in_SNUH_FIRST-Lymphoma_Panel_v1_1
Genes (11): AKT3, ALK, ARID1A, ARID1B, ATM, B2M, BCL10, BCL11A, BCL2, BCL6, BCL7A

Column: pas-46-1397-s002.xlsx-Supplementary_Table_S1-Unnamed_1
Genes (11): BCOR, BIRC3, BRAF, BTG1, BTK, CARD11, CCND1, CCND3, CD22, CD274, CD28

Column: pas-46-1397-s002.xlsx-Supplementary_Table_S1-Unnamed_2
Genes (11): CD58, CD79A, CD79B, CDK4, CDK6, CDKN2A, CDKN2B, CHEK1, CIITA, CREBBP, CXCR4

Column: pas-46-1397-s002.xlsx-Supplementary_Table_S1-Unnamed_3
Genes (10): DDX3X, DNMT3A, EGR2, EP300, ETV6, EZH2, FBXW7, FOXO1, FYN, GATA3

Column: pas-46-1397-s002.xlsx-Supplementary_Table_S1-Unnamed_4
Genes (11): GNA13, H1-4, HAVCR2, ID3, IDH1, IDH2, IKBKB, INO80, IRF4, IRF8, ITPKB

Column: pas-46-1397-s002.xlsx-Supplementary_Table_S1-Unnamed_5
Genes (9): JAK1, JAK2, JAK3, KIT, KLF2, KLHL6, KRAS, MALT1, MAP2K1

Column: pas-46-1397-s002.xlsx-Supplementary_Table_S1-Unnamed_6
Genes (11): MEF2B, MFHAS1, MTOR, MYC, MYD88, NFKB2, NFKBIA, NFKBIE, NFRKB, NOTCH1, NOTCH2

Column: pas-46-1397-s002.xlsx-Supplementary_Table_S1-Unnamed_7
Genes (11): NRAS, PDCD1, PDCD1LG2, PDGFRA, PHIP, PIK3CD, PIK3R1, PIM1, PLCG1, PLCG2, POT1

Column: pas-46-1397-s002.xlsx-Supplementary_Table_S1-Unnamed_8
Genes (11): PRDM1, PTEN, PTPN1, REL, RELA, RHOA, RPS15, RRAGC, SETD2, SF3B1, SGK1

Column: pas-46-1397-s002.xlsx-Supplementary_Table_S1-Unnamed_9
Genes (11): SMARCA2, SMARCA4, SOCS1, STAT3, STAT5B, STAT6, SYK, TBL1XR1, TCF3, TET2, TET3

Column: pas-46-1397-s002.xlsx-Supplementary_Table_S1-Unnamed_10
Genes (11): TNFAIP3, TNFRSF14, TNFRSF1B, TP53, TRAF2, TRAF3, TRAF5, UBR5, VAV1, WT1, XPO1
